Paper: PMC13348930
Gene lists read by software from the paper's tables and supplementary files (Rummagene). Names were converted to human gene symbols, whatever the organism studied; row order is not kept.

Column: iovs-67-8-11_s006.xlsx-DEP-Names
Genes (522): TFAM BIN1 LMAN2 RYBP RAB7A MSI2 CXXC1 B9D1 CTSA TMX3 GPC6 MPI SFXN1 H2AZ2 EEFSEC KPTN GLRX5 MYL1 SRSF3 MAP1B CPSF4 KIF5A WDR37 FYB2 MYL9 NME3 MFGE8 NMT1 MBNL2 ZPR1 PSMD3 SNX3 ATP5PF RING1 SF3B5 H2AZ1 ATRX TFDP1 GPM6B UQCRB PDXK SPHK2 TRIM9 DCP1B UBR4 N4BP1 MFF NONO CPAP CAV1 SP3 RXRG SRXN1 GSTM1 COPG2 EHD4 NCBP2 ZFYVE28 HM13 FRMD5 SS18 PSME2 EDRF1 SENP7 SF3B1 ACBD7 XPO7 PPP5C CNTN1 P4HB GNAS HCCS U2AF1 CTU2 RBBP7 MYO7B ATP5F1E POLR2D MPP2 HDDC2 CTIF GPX1 VAC14 GSTP1 DNMBP TOMM22 ASIC4 WIPI2 MEN1 NAMPT PSMD7 HSPA9 CADM1 PCP4 HMGN5 HK2 CNNM4 ATP6V0A1 SFR1 VDAC3 TPBGL UBXN7 SETD3 TXNL1 FSBP AIP CTCF MAL2 SARNP SNX12 SLC25A16 UBE2I CIRBP ABCD2 TAF6 PLBD2 HDGF ACAA1 DLG4 TSEN34 DDOST PARK7 TTC8 CPT1A DTD1 ACBD3 GLOD4 MSH2 TMED9 ROMO1 MCCC2 RAB6B WRN KCMF1 TPMT SCP2 RBM39 RBMX2 DERL1 CXXC4 PDK1 PTGES2 PFDN6 NBEA OSTM1 NCAM1 NEGR1 SYK PGAM2 HTRA4 RAB43 CCNY RUFY3 MAZ FOCAD RPN1 COX6C CISD3 RNF14 STIP1 THYN1 SLC1A4 FOXK2 FHL1 PGP RUSC2 NRIP2 TMX1 CALR TCTN3 SLC43A2 EMC7 TEX10 NPTN QDPR KCNJ6 RTN4 RTCB STUM FAHD1 CORO6 CHD9 MREG DFFA SNRPD3 SCGN BBX CSN3 FKBP8 NUTF2 CHD4 DAPL1 TMX2 TTC9 FAT2 NEDD8 BBS7 HNRNPF BCL7B RPRD2 CUL9 HDAC1 CADM2 AP1S1 NHP2 KDM5C DCLK1 CD44 NOL9 BCL7A NCALD MGST3 EEF1B2 TRAF3IP3 HDAC2 TENM3 IRS2 NFASC VSX2 CELF6 LYNX1 SH2D5 PLIN1 HIP1 RAB3A PDPN MTDH RAF1 THOP1 PLPP3 IRGQ SYT1 PSMG4 AP2A1 PDS5B TM2D2 TCEA1 DCUN1D2 FAAH POLR2B DDX21 MT3 ARPC2 MYT1 GABPA LYPD6 KHDC4 CCSAP TAF10 SAFB VAPA GBP1 CDC73 ZFP28 CWC27 PPM1B CSK HNMT CAPZB ROGDI FMC1 ACOT7 CNOT4 SCRN1 NAA16 STRAP ODR4 CALB2 THY1 NOL10 MTPN JMJD7 PTBP2 MYOF ITIH3 EVI5 PHC1 SH2B1 CCNH PHF24 YIF1A ADD1 SAR1B PLCB2 TRIM28 LRCH3 PSMF1 DHX9 NYX OXLD1 SORBS3 COQ9 CELF1 HNRNPC APEX1 APEH PSMD9 DDX24 PTH2 ARMC9 DRP2 STK24 GRN PYGB SMAP1 TNIP2 FEN1 GSTA4 TBCEL WDR77 CIAO3 TPD52 MYL6 SDHB PDS5A ATOX1 SRP54 PAWR MEMO1 SEPTIN5 TMA7 CPLX1 SBNO2 CHTOP DCUN1D1 TTC7B EIF2A ITPA ILF3 PPM1A SMAP2 SENP8 SLIRP ADPRS SELENOT DDB1 KIF5B EMD PPP1R2 ELOF1 DDX25 TMOD2 CD63 ACTN4 CDC42BPA HAGH KCNB2 TUT4 ASPH SFPQ CPSF6 ZMYM2 PQBP1 SYNJ1 LBH PRAF2 HACD3 RAB28 ERC2 DPM1 DR1 SNX27 PPID AHCY RLBP1 CD81 TSNAX CD47 RELL2 BCL9 DPY30 MAPKAP1 UQCRC2 FHAD1 GPR37 RBM14 CERS4 SEPTIN3 KIF4A QKI ERCC1 SYNPR HCK PPME1 VDAC2 INTS7 CBR3 CDIPT RAB10 SEPTIN7 COPA PLRG1 RERE PCNP PDE6D BBS2 TPP1 GPX4 SLC24A4 MYG1 CPLX2 DGKD FGR AGAP1 UCHL1 AIPL1 EFEMP1 NPM3 WDR7 DDX49 NFS1 MPP4 GSTM5 TRPS1 WDR47 OXSM DGKQ G3BP2 TOMM20 S100A6 DDAH2 CSN2 VBP1 CBX6 PPIP5K2 TRIO NOP58 PELP1 TJP2 SPAST SPTBN1 PYCR2 DHX15 ALG2 MAST1 EIF3A VPS50 OTX2 CFDP1 WDR91 TSN UQCRH SUOX ARL1 SF3A1 LSM4 SYNC HNRNPD TBL1X ISOC1 RER1 AQP4 BCAR1 CSRP1 PLCB3 C1QBP NIPBL FBN2 SNRPA DENR PHRF1 TIMM9 ARCN1 HADHA CANT1 TMED2 ATP5ME ZXDB UBE2K NSF NCBP1 CILP2 RCN2 NPL RAN EIF3G WDR5 UACA SV2B XPO6 TOMM40 UBXN1 PKN3 TIMM44 NLGN2 CADM3 GANAB BEND6 NCLN CRX CD46 SF3B6 TPBG PROM1 RAB44 CSMD1 FOLR1 MTMR7 MED28 SEPTIN4 RCC2 PBX3 LGMN BAG5 STX12 MYLK4 ZWINT WIPI1 TOP1 ALG8 ENY2 DHRS1 NDRG1 BDH1 SEC62 LAMB1 ASXL1 TRIOBP TRIP12 EIF1 BOLA3 OLFM1
